Gene lists read by software from the paper's tables and supplementary files (Rummagene). Names were converted to human gene symbols, whatever the organism studied; row order is not kept.

Genes (7): AKT1, CASP8, IL6, MAPK8, RELA, TLR4, TNF
Column: ijms-26-05244.nxml-Table_5-Target

Paper: PMC12155444
